Source: Rummagene, which extracts columns of genes from supplementary tables. Genes are given as human symbols even where the study used another organism, and not in the table's order.

Genes (163): MEF2A, YY1, SMARCA4, NFATC1, POLR3G, REST, POLR2A, BCL11A, BCLAF1, GATA2, RCOR1, SP4, SAP30, RFX5, ESRRA, HNF4G, THAP1, GTF2B, NFYA, RAD21, ELF1, JUND, IRF3, CHD2, CBX8, TFAP2C, ZKSCAN1, KDM5B, MAZ, MEF2C, POLR3A, HDAC2, HNF4A, ESR1, EZH2, MBD4, FOSL1, ARID3A, E2F4, MXI1, SMARCB1, HSF1, JUN, EP300, ZNF143, BRF2, MAFF, ATF1, PBX3, ZEB1, ZNF263, ATF3, SPI1, MYBL2, E2F6, BDP1, GTF2F1, USF2, FOXM1, BRCA1, TEAD4, SUPT20H, NRF1, NANOG, FOXA2, PML, CTBP2, ZBTB7A, CBX2, BACH1, PAX5, CEBPD, STAT3, CREB1, STAT5A, SMARCC1, RELA, PPARGC1A, E2F1, HMGN3, TCF3, NFIC, SETDB1, TRIM28, MYC, TBP, SIN3A, NFYB, FOXA1, SP2, FOXP2, RBBP5, TFAP2A, SP1, UBTF, BRF1, TBL1XR1, RXRA, KDM5A, BCL3, ELK4, PHF8, SIRT6, SREBF1, TCF12, BATF, GATA3, CHD1, ZNF217, ZNF274, USF1, POU2F2, ZBTB33, RUNX3, TCF7L2, SRF, FOSL2, CBX3, GABPA, CEBPB, HDAC8, ZZZ3, CCNT2, MTA3, ETS1, TAL1, PRDM1, NR2F2, CTCF, NR3C1, WRNIP1, GATA1, HDAC1, IKZF1, EGR1, ELK1, SUZ12, RNF2, GTF3C2, EBF1, STAT1, NR2C2, POU5F1, STAT2, CTCFL, FOS, TAF1, NELFE, NFE2, MAFK, KAT2B, JUNB, ATF2, IRF1, HDAC6, BHLHE40, SIX5, TAF7, KDM1A, IRF4, SMARCC2, SMC3, MAX
Column: NIHMS764797-supplement-1.docx-0-Epigenomic_element
Caption: chromatin state segmentation. The data from multiple cell lines were used. As shown in **supplementary Table S1**

Paper: PMC4935547
